Paper: PMC7017630 (part 12 of 13)
Source: Rummagene, which extracts columns of genes from supplementary tables. Genes are given as human symbols even where the study used another organism, and not in the table's order.

Column: 12915_2020_743_MOESM12_ESM.xlsx-Duck_Lung_3_ConvHP-gene
Caption: in quail, we examined pathway and GO term enrichment of DEGs (see Additional file **12**)  List of differentially expressed genes, FDR < 0.05 and fold change > 1.6 in infection study
Genes (1012): ABAT ABCA1 ABCA3 ABCB6 ABHD2 ABI3 ABL2 ACER2 ACKR4 ACP1 ACSL4 ACSL6 ACTA1 ACTA2 ACTC1 ACTN2 ACTR3B ACVR2A ADAM19 ADAM8 ADAMTS1 ADAMTS10 ADAMTS12 ADAMTS14 ADAMTS17 ADAMTSL1 ADAP2 ADAR ADCY2 ADCY7 ADCY8 ADCYAP1R1 ADD2 ADGRA1 ADIPOQ ADK ADM AFF2 AFG2A AGBL3 AGO2 AGRN AHSG AK2 AKT3 ALAS1 ALDH1A2 ALDH1L2 ALDH2 ALDOB AMD1 ANGPT1 ANK1 ANKRD22 ANKS4B ANLN ANO3 ANO8 ANTXR1 ANTXRL AOAH AOX1 APBB1IP APCDD1L APELA APOD APOLD1 AQP3 AR ARG2 ARHGAP11A ARHGAP18 ARHGAP25 ARHGAP32 ARHGEF4 ARIH1 ARNT2 ARSJ ART4 ASNS ASPG ASPM ASS1 ASXL3 ATF3 ATP11A ATP12A ATP1A1 ATP2B1 ATP5F1E AXDND1 B3GNT2 B3GNT7 B3GNT9 B4GALNT3 BACH2 BAG3 BAG5 BARD1 BATF3 BCAT1 BCL2L15 BDKRB1 BGLAP BHLHE40 BIRC2 BLVRA BMP3 BMP5 BMX BNIP3L BOC BRPF3 BUB1 BUB1B C1QA C1QB C1QC C1QTNF12 C1QTNF6 C1R C1S CA2 CA4 CACNB4 CACNG4 CADM3 CAMK4 CAP2 CARD9 CARS1 CASP1 CASQ2 CAT CBLB CCDC125 CCDC3 CCDC80 CCL19 CCN1 CCN2 CCND1 CCNE2 CCNL1 CD164 CD2 CD274 CD34 CD36 CD44 CDH11 CDH13 CDH2 CDHR3 CDK1 CDK6 CDKL1 CDKN1A CELSR3 CEMIP2 CENPC CENPF CEP57L1 CERS6 CHAC1 CHORDC1 CIAO3 CIP2A CISH CKAP2 CKB CKMT2 CLEC3B CLIC3 CLIP1 CLMP CLTCL1 CMIP CMPK2 CMTM7 CMTM8 CMTR1 CMTR2 CNDP2 CNKSR3 CNP CNTNAP5 COL12A1 COL1A2 COL3A1 COL5A1 COL5A2 COL6A6 COLEC10 COLEC12 COMP COXFA4 CPAMD8 CPE CPEB2 CPT1A CPZ CREM CRISPLD2 CRYM CRYZ CSF1R CSF3R CSRNP1 CTDSPL CTNNA2 CTPS1 CTSB CTSC CTSK CTSS CUEDC1 CXCR4 CYGB CYSLTR2 CYTIP CYTL1 DACH1 DCHS1 DCLK3 DCN DCXR DDB1 DDHD1 DDX60 DENND11 DENND2D DGKD DGKQ DHX58 DKK2 DLGAP5 DLL4 DMD DNAH9 DNAJA1 DNAJA4 DNASE2B DNER DNM1 DNMT3B DOCK11 DPT DPYSL2 DPYSL3 DRAM1 DSCAM DSP DUSP1 DUSP10 DUSP22 DUSP6 DYNLT2B ECE1 ECM2 ECT2 EDIL3 EDN1 EDN2 EEF1A2 EEF1D EEF2K EFEMP1 EGR1 EHHADH EIF2AK2 EIF3H EIF3L ELAPOR2 ELAVL4 ELFN1 ELN ELOVL7 EMP2 ENDOD1 ENPP1 ENPP4 ENTPD2 ENTREP1 EOMES EPB41 EPB41L3 EPB41L4A EPHB2 EPS8 EPS8L2 ESCO2 ETS2 ETV7 EXT1 EYA2 F10 F13A1 F2R F5 FABP7 FAM110B FAM13A FAM171A1 FBH1 FBLIM1 FBLN1 FBLN2 FBLN5 FBN1 FBN2 FBXO3 FBXW4 FECH FGFR1 FGFR2 FGL1 FHIP1A FHL1 FKBP10 FKBP1A FKBP5 FMN1 FMN2 FMNL1 FMNL2 FMOD FN1 FNBP1L FNDC1 FNDC5 FNIP1 FOS FOSL2 FRAS1 FRRS1 FSCN1 FSTL1 FUT7 FYB1 FZD10 FZD8 G0S2 GALNT15 GALNT7 GBE1 GBGT1 GCH1 GCNT4 GEM GFI1B GFRA3 GGT1 GIMD1 GINM1 GJA1 GMIP GNAI1 GNG11 GP1BA GPCPD1 GPM6B GRB10 GREB1L GREM2 GRK5 GSDMA GSTT2B GTF2H5 GXYLT2 GYPC H3-3A HACD4 HAGHL HAS2 HAVCR2 HCK HEATR3 HELZ2 HEY1 HHEX HHIP HIF1A HIPK3 HLF HMCN1 HMOX1 HOMER3 HOPX HP1BP3 HPGDS HPX HRH3 HSD11B2 HSP90AA1 HSPA2 HSPH1 HTATSF1 HTR1B HTR1D HTRA3 ICA1 IFI35 IFIH1 IFNGR1 IGDCC4 IGF1 IGF1R IGF2BP2 IGF2BP3 IGFBP1 IGFBP2 IGFBP3 IGFBP4 IGSF3 IL13RA1 IL13RA2 IL18R1 IL18RAP IL2RB IL2RG IL4I1 INCENP INF2 IRF7 IRS2 ITGA2 ITGA4 ITGA8 ITGB2 ITM2C ITPK1 JAK2 JAKMIP1 JARID2 JCHAIN JMJD6 JPH1 JUN KBTBD11 KCNJ15 KCNJ2 KCNJ8 KCNK17 KCNN2 KCNQ1 KCNS1 KEL KIAA1549 KIF15 KIF23 KIT KITLG KLF15 KLF6 KLHL8 KPNA2 KREMEN1 KRT23 LAMA4 LAMA5 LAMB1 LAMC1 LAMP3 LAT2 LATS2 LCA5L LCP1 LCP2 LDAF1 LDB3 LDHB LDLRAD4 LGI1 LHFPL3 LHFPL6 LIMK2 LMCD1 LMNB1 LMOD2 LNPEP LONRF3 LPAR1 LPCAT2 LPCAT3 LPGAT1 LPIN1 LRATD1 LRATD2 LRP4 LRRC1 LRRC32 LRRC3B LRRC8A LRRC8C LRRFIP1 LTA4H LTBP1 LUM LY6D LY96 LYVE1 MAFB MAFF MAGI1 MAL MAMDC2 MAN1A2 MANBA MANSC1 MAP3K8 MAPK11 MAPK14 MARCKSL1 MARCO MARVELD3 MAST2 MCAM MCF2L MDFIC MDM2 MECR MED13L MEGF6 MERTK MET MFAP2 MFAP5 MGAT4A MGP MIPOL1 MIS18BP1 MISP MITD1 MME MMP11 MMP15 MMP9 MN1 MOCOS MOV10 MPPED1 MRC2 MRTFB MSL2 MST1R MTHFD1L MTMR10 MXRA5 MXRA8 MYC MYD88 MYH10 MYL10 MYL3 MYLIP MYO10 MYO1F MYO1G MYO7A MYOM2 MYORG MYOZ1 NAAA NABP1 NAMPT NARF NCAPH NCF1 NCF4 NCOA4 NDC80 NDNF NDRG1 NDRG4 NDUFA12 NEFL NEO1 NFAM1 NFATC1 NFE2L2 NFIL3 NFKBIA NFKBIZ NFS1 NIBAN1 NID2 NLRC5 NMRK2 NOTUM NOX4 NPAS2 NPNT NPR3 NPTX2 NR1H3 NRBP2 NRGN NRIP1 NRP2 NRSN1 NT5C2 NT5C3A NT5DC2 NT5E NTN4 NTNG1 NUAK1 NUDT5 NUGGC NUP160 NUP210 NUP210L NXN NYX OAF OGFR OLFML1 ORC3 OSTN OTUD1 OTUD4 OXTR P2RX7 P3H2 P3H4 PAPLN PAQR7 PCBD1 PCDH7 PCGF5 PCSK2 PCTP PDE10A PDE4B PDGFRA PDIA5 PDK1 PDK3 PDK4 PDZRN4 PERP PGAP2 PGF PHACTR2 PHF12 PHF19 PHTF2 PI16 PID1 PIM3 PITPNM3 PLAC8 PLAC9 PLAGL1 PLAU PLEKHG1 PLEKHO1 PLIN2 PLK1 PLN PLPP7 PLS3 PLTP PLXNC1 PM20D2 PML PMP22 POLE3 PPARG PPM1K PPP1CB PPP1R3C PRCP PRDM1 PRELID2 PRELP PRKAR1B PRKCB PROM1 PROSER2 PROZ PRSS35 PSD PSMD9 PSTPIP1 PTCH2 PTCHD1 PTGR2 PTK2B PTPN14 PTPN6 PTPRU PTX3 PXDN RAB11FIP5 RAB20 RAB44 RAB9A RAC2 RAC3 RACGAP1 RAI14 RALY RAMP3 RAPGEF5 RASGEF1A RASSF5 RASSF9 RBM24 RBM38 RDH10 RECK REEP1 RELN RGS1 RGS10 RGS2 RHAG RHBDF1 RHOB RHOBTB3 RHPN2 RIGI RLF RNASET2 RND2 RNF130 RNF144A RNF152 RNF19A RNF213 RNF223 ROBO1 RP2 RPA1 RPL10A RPL19 RPL21 RPL32 RPL35 RPL35A RPL37A RPL39 RPL7 RPL8 RPS12 RPS14 RPS24 RPS27A RPS28 RPS4X RPS5 RPS6KL1 RPS8 RRM2 RSAD2 RSPO1 RSPO3 RTN4RL1 S1PR1 S1PR3 S1PR4 SAA2 SAMD12 SAMHD1 SAT1 SBNO2 SCARA5 SCARB2 SCEL SCIN SCNN1A SCPEP1 SCUBE2 SDC4 SELP SEMA3C SEMA3D SEMA4A SEMA5A SEMA6A SERPINB10 SERPINF1 SERPINI1 SGCG SGSM3 SH3BP5 SH3PXD2A SH3TC2 SHB SHCBP1 SHISA2 SHTN1 SIPA1L2 SIRPA SKP1 SLA SLBP SLC16A6 SLC16A7 SLC1A2 SLC25A22 SLC25A29 SLC25A4 SLC26A9 SLC27A1 SLC29A1 SLC2A3 SLC2A5 SLC30A1 SLC30A10 SLC35D1 SLC35F3 SLC37A2 SLC38A2 SLC39A8 SLC3A1 SLC40A1 SLC41A3 SLC43A2 SLC43A3 SLC46A2 SLC4A11 SLC4A4 SLC5A8 SLC7A2 SLC7A3 SLC9D1 SLCO2B1 SLF2 SLIT3 SLITRK6 SMC2 SMC4 SMIM14 SMOC1 SMTNL2 SNAI2 SNX25 SNX30 SOAT1 SOCS3 SOD3 SORBS3 SOX4 SOX6 SPAM1 SPARC SPART SPATS2 SPI1 SPIDR SPON1 SPON2 SPRY1 SPSB1 SQSTM1 SRP14 SRPK1 SSTR1 ST6GALNAC2 STAB1 STAB2 STAT1 STAT4 STC1 STK17A STK17B STMN2 STOM STOML1 STOX2 SUCNR1 SULF2 SUSD3 SUSD4 SUSD6 SYBU SYK SYNE1 SYNM SYNPO2 SYT1 SYTL5 TACC2 TBC1D9 TBX4 TC2N TDRP TEN1 TENM2 TENM3 TENM4 TES TESC TFEC TFRC TGFB2 TGFB3 TGM4 THBS1 THEMIS2 THNSL1 THSD4 THY1 TIMM21 TIMP4 TLDC2 TLN2 TLR4 TLR5 TLR7 TMCC3 TMEM117 TMEM14C TMEM154 TMEM156 TMEM26 TMEM45A TMEM64 TMEM71 TMEM86A TMPRSS7 TNC TNFAIP3 TNFRSF10B TNFRSF11B TNFRSF19 TNFRSF6B TNFSF15 TNFSF4 TNIK TNIP2 TNIP3 TNNC1 TNNI2 TNRC6B TOP2A TOX3 TP53I11 TPH1 TPRA1 TPRN TPX2 TRAF3 TRAF3IP2 TRANK1 TRDMT1 TREM2 TRHDE TRIB1 TRIL TRIM25 TRIM35 TRIM46 TRPM6 TRPS1 TSC22D3 TSPAN18 TSPAN19 TSPAN32 TSPAN7 TTLL7 TUBB1 TUBD1 TXNRD1 UACA UCHL1 ULK2 UNC13D UNC5C UNC93A UQCC5 USP18 USP44 USP53 UTRN VASH1 VCAM1 VGLL1 VGLL3 VIM VIPR1 VIPR2 VLDLR VPS13B VPS37B VSNL1 VSTM4 VWF WBP4 WDHD1 WFDC1 WIF1 WNT16 WNT2B WNT3A WNT7A WSCD2 WTIP WWC2 XG YPEL1 ZBTB16 ZBTB18 ZBTB47 ZCCHC2 ZDHHC2 ZFP36L1 ZNF366 ZRANB2

Column: 12915_2020_743_MOESM12_ESM.xlsx-Duck_Lung_3_ConvHP-chicken_ortholog
Caption: in quail, we examined pathway and GO term enrichment of DEGs (see Additional file **12**)  List of differentially expressed genes, FDR < 0.05 and fold change > 1.6 in infection study
Genes (1038): ABAT ABCA1 ABCA3 ABCA9 ABCB6 ABHD2 ABI3 ABI3BP ABL2 ACER2 ACKR4 ACP1 ACSL4 ACSL6 ACTA1 ACTA2 ACTC1 ACTN2 ACTR3B ACVR2A ADAM19 ADAM28 ADAM8 ADAMTS1 ADAMTS12 ADAMTS17 ADAMTS6 ADAMTSL1 ADAP2 ADAR ADCY2 ADCY7 ADCY8 ADCYAP1R1 ADD2 ADGRA1 ADIPOQ ADK ADM AFF2 AFG2A AGBL3 AGO1 AGRN AHSG AK2 AKAP19 AKT3 ALAS1 ALDH1A2 ALDH1L2 ALDOB AMD1 ANGPT1 ANK1 ANKRD22 ANKS4B ANLN ANO3 ANO8 ANTXR1 ANTXRL AOAH AOX1 APBB1IP APCDD1L APELA APOA1 APOLD1 AQP3 AR ARG2 ARHGAP11A ARHGAP18 ARHGAP25 ARHGAP32 ARHGEF4 ARIH1 ARNT2 ART4 ASAP3 ASNS ASPG ASPM ASS1 ASXL3 ATF3 ATOH8 ATP11A ATP12A ATP2B1 ATP5F1E AXDND1 B3GNT2 B3GNT7 B3GNT9 B4GALNT3 BACH2 BAG3 BAG5 BARD1 BATF3 BCAT1 BCL2L15 BDKRB1 BHLHE40 BHMT BIRC2 BLVRA BMP3 BMP5 BMX BNIP3L BOC BRPF3 BUB1 BUB1B C1QA C1QB C1QC C1QTNF12 C1QTNF6 C1R C1S C5AR1 CA13 CA2 CA3 CA4 CACNB4 CACNG4 CADM3 CAMK4 CAP2 CARD9 CARS1 CASP1 CASQ2 CAT CBLB CCDC125 CCDC3 CCDC80 CCL19 CCN1 CCN2 CCND1 CCNE2 CCNL1 CD164 CD2 CD200 CD274 CD34 CD36 CD44 CDH11 CDH13 CDH2 CDHR3 CDK1 CDK6 CDKL1 CDKN1A CELSR3 CEMIP2 CENPC CENPF CEP57L1 CERS6 CFAP90 CHAC1 CHORDC1 CIAO3 CIP2A CISH CKAP2 CKB CKMT2 CLEC3B CLIP1 CLMP CLTCL1 CMIP CMPK2 CMTM7 CMTM8 CMTR1 CMTR2 CNDP2 CNKSR3 CNP CNTNAP5 COL12A1 COL1A2 COL3A1 COL5A1 COL5A2 COL6A6 COLEC10 COLEC12 COMP COXFA4 CPAMD8 CPE CPEB2 CPT1A CPZ CREM CRISPLD2 CRYM CRYZ CSF2RB CSF3R CSRNP1 CTDSPL CTPS1 CTSB CTSC CTSK CTSS CUEDC1 CX3CL1 CXCR4 CYBB CYGB CYP20A1 CYP26B1 CYP2D6 CYP3A4 CYSLTR2 CYTIP CYTL1 DACH1 DCHS1 DCLK3 DCN DCXR DDB1 DDHD1 DDX60 DENND11 DENND2D DEPTOR DGKD DGKQ DHX58 DIRAS2 DKK2 DLGAP5 DLL4 DMD DNAH9 DNAJA1 DNAJA4 DNASE2B DNER DNM1 DNMT3B DOCK11 DPT DPYSL2 DPYSL3 DRAM1 DSCAM DSP DUSP1 DUSP10 DUSP22 DUSP6 ECE1 ECM2 ECT2 EDIL3 EDN1 EDN2 EEF1A2 EEF1D EEF2K EFEMP1 EGR1 EHHADH EIF2AK2 EIF3H EIF3L ELAPOR2 ELAVL4 ELFN1 ELN ELOVL7 EMP2 ENDOD1 ENPP1 ENPP4 ENTPD2 ENTREP1 EOMES EPB41 EPB41L3 EPB41L4A EPHB2 EPS8 EPS8L2 ESCO2 ETS2 EYA2 F10 F13A1 F2R F5 FABP5 FABP7 FAM110B FAM13A FAM171A1 FBH1 FBLIM1 FBLN1 FBLN2 FBLN5 FBN1 FBXO3 FBXW4 FECH FGFR2 FGL1 FHIP1B FHL1 FKBP10 FKBP1A FKBP5 FMN1 FMNL2 FMO3 FMOD FN1 FNBP1L FNDC1 FNDC5 FNIP1 FOS FOSL2 FOXG1 FRAS1 FREM3 FRRS1 FSCN1 FSTL1 FUT7 FYB1 FZD10 FZD8 G0S2 GALNT15 GALNT17 GALNT7 GBE1 GBGT1 GCH1 GCNT4 GEM GFI1B GFRA3 GGT1 GIMD1 GINM1 GJA1 GMIP GNAI1 GP1BB GPC2 GPCPD1 GPM6B GRB10 GREB1L GREM2 GRK5 GSDMA GSTA4 GTF2H5 GXYLT2 GYPC H1-0 H3-5 HACD4 HAS2 HAVCR1 HCK HEATR3 HELZ2 HERC3 HEY1 HHEX HHIP HIF1A HIPK3 HLF HMCN1 HMOX1 HOPX HP1BP3 HPGDS HPX HRH3 HSP90AA1 HSPA12B HSPA2 HSPH1 HTATSF1 HTR1B HTR1D HTRA3 ICA1 IFI35 IFIH1 IFIT5 IFNGR1 IGDCC4 IGF1 IGF1R IGF2BP2 IGF2BP3 IGFBP1 IGFBP2 IGFBP3 IGFBP4 IGSF3 IL13RA1 IL13RA2 IL18R1 IL18RAP IL2RB IL2RG IL36R IL4I1 INCENP INF2 IRF7 ITGA2 ITGA4 ITGA8 ITGB2 ITM2C ITPK1 JAK2 JAKMIP1 JARID2 JCHAIN JMJD6 JPH1 JUN KBTBD11 KCNJ15 KCNJ2 KCNJ8 KCNK17 KCNK4 KCNQ1 KCNS1 KEL KIAA1549 KIF15 KIF23 KIT KITLG KLF15 KLF6 KLHL8 KPNA2 KREMEN1 KRT19 KRT23 LAMA4 LAMA5 LAMB1 LAMC1 LAMP3 LAT2 LATS2 LCA5L LCN15 LCP1 LCP2 LDAF1 LDB3 LDHB LDLRAD4 LGI1 LHFPL6 LIMK2 LIMS1 LITAF LMCD1 LMNB1 LMOD2 LNPEP LONRF3 LPAR1 LPCAT2 LPCAT3 LPGAT1 LPIN1 LRATD1 LRATD2 LRP4 LRRC1 LRRC32 LRRC3B LRRC8A LRRC8C LRRFIP1 LSAMP LTA4H LTBP1 LUM LY96 LYVE1 MAFB MAGI1 MAL MAMDC2 MAN1A2 MANBA MANSC1 MAOB MAP3K1 MAP3K8 MAPK11 MAPK14 MARCKSL1 MARCO MARVELD3 MASP1 MAST2 MCAM MCF2L MDFIC MDM2 MECR MED13L MEGF6 MERTK MET MFAP2 MFAP5 MGAT4A MGP MICOS13 MIPOL1 MIS18BP1 MISP MITD1 MME MMP11 MMP15 MMP2 MMP9 MN1 MOCOS MOV10 MPPED1 MRC2 MRTFB MSL2 MTHFD1L MTMR10 MX1 MXRA5 MXRA8 MYC MYD88 MYH10 MYL10 MYL3 MYLIP MYO1F MYO7A MYOM2 MYORG MYOZ1 NAAA NABP1 NAMPT NARF NCAPH NCF1 NCF4 NCOA4 NDC80 NDNF NDRG1 NDRG4 NDUFA12 NEFL NEO1 NFAM1 NFATC1 NFE2L2 NFIL3 NFKBIA NFKBIZ NFS1 NIBAN1 NID2 NLRC5 NOTUM NOX4 NPAS2 NPNT NPR3 NPTX2 NR1H3 NRBP2 NREP NRGN NRP2 NRSN1 NT5C2 NT5C3A NT5DC2 NT5E NTN4 NTNG1 NUAK1 NUDT5 NUP160 NUP210 NUP210L NXN NYX OAF OASL OGFR OLFML1 ONECUT3 ORC3 ORM1 OSTN OTUD1 OTUD4 OXTR P2RX7 P3H2 P3H4 PAPLN PAQR7 PARP12 PARP14 PCBD1 PCBP2 PCDH7 PCDHGC3 PCGF5 PCSK2 PCTP PDE10A PDE4B PDGFRA PDIA5 PDK1 PDK3 PDK4 PDLIM5 PDZRN4 PGAP2 PGF PHACTR2 PHF12 PHF19 PHTF2 PI16 PI3 PID1 PIGR PIM3 PITPNM3 PLAC9 PLAU PLEKHG1 PLEKHO1 PLIN2 PLK1 PLN PLPP7 PLTP PLXNC1 PM20D2 PMP22 POLE3 PPARG PPM1K PPP1CB PPP1R3C PRCP PRDM1 PRELP PRKAR1B PRKCB PROM1 PROSER2 PROZ PRPS2 PRSS35 PSD PSMD10 PSTPIP1 PTCH2 PTCHD1 PTGDS PTPN14 PTPN6 PTPRF PTPRU PTX3 PXDN RAB11FIP5 RAB20 RAB9A RAC2 RAC3 RACGAP1 RAI14 RALY RAPGEF5 RASGEF1A RASSF5 RASSF9 RBM24 RBM38 RDH10 RECK REEP1 RELN RGS1 RGS10 RGS2 RHAG RHBDF1 RHCE RHOB RHOBTB3 RHPN2 RIPK3 RLF RND2 RNF130 RNF144A RNF152 RNF19A RNF213 RNF223 ROBO1 RP2 RPA1 RPL10A RPL19 RPL21 RPL32 RPL35 RPL35A RPL37A RPL39 RPL7 RPL8 RPS12 RPS14 RPS21 RPS24 RPS27A RPS28 RPS4X RPS5 RPS6KL1 RPS8 RRM2 RSAD2 RSPO1 RSPO3 RTN4RL1 S100A9 S1PR1 S1PR3 S1PR4 SAMD12 SAMD9L SAMHD1 SAT1 SBNO2 SCARA5 SCARB2 SCEL SCIN SCNN1A SCPEP1 SCUBE2 SDC4 SELE SELENBP1 SELENOM SELP SEMA3A SEMA3C SEMA3D SEMA5A SEMA6A SERPINB10 SERPINF1 SERPINI1 SETBP1 SGCG SGK1 SGSM3 SH3BP5 SH3PXD2A SH3TC2 SHCBP1 SHISA2 SIK1 SIPA1L2 SLA SLBP SLC16A6 SLC16A7 SLC1A2 SLC1A6 SLC25A22 SLC25A29 SLC25A4 SLC26A9 SLC27A1 SLC29A1 SLC2A3 SLC2A5 SLC30A10 SLC35D1 SLC35F3 SLC37A2 SLC38A2 SLC39A8 SLC3A1 SLC40A1 SLC41A3 SLC43A2 SLC46A2 SLC4A11 SLC4A4 SLC5A8 SLC6A2 SLC7A2 SLC7A3 SLC9D1 SLCO2B1 SLF2 SLIT3 SLITRK6 SMC2 SMC4 SMIM14 SMOC1 SMTNL2 SNAI2 SNX25 SNX30 SOAT1 SOCS3 SOD3 SOX18 SOX4 SOX6 SPAM1 SPARC SPART SPATS2 SPI1 SPINK5 SPOCK3 SPON1 SPON2 SPRY1 SPSB1 SQSTM1 SRP14 SRPK1 SRSF5 SSTR1 ST6GALNAC2 STAB1 STAB2 STAT1 STAT4 STC1 STK17A STK17B STMN2 STOM STOML1 STOX2 SULF2 SUSD3 SUSD4 SUSD6 SYBU SYK SYNE1 SYNM SYNPO2 SYT1 SYTL5 TACC2 TBC1D9 TBX4 TC2N TDRP TEN1 TENM2 TENM3 TES TESC TFEC TFRC TGFB2 TGFB3 TGM4 THBS1 THEMIS2 THSD4 THY1 TIMM21 TIMP4 TLDC2 TLL1 TLN2 TLR4 TLR5 TLR7 TMCC3 TMEM117 TMEM14C TMEM154 TMEM156 TMEM26 TMEM45A TMEM64 TMEM71 TMEM86A TMPRSS7 TMSB15B TNC TNFAIP3 TNFRSF10B TNFRSF11B TNFRSF19 TNFRSF6B TNFSF15 TNFSF4 TNIK TNIP2 TNIP3 TNNC1 TNNI2 TNRC6B TOP2A TOX3 TP53I11 TPH1 TPRA1 TPRN TPTE2 TPX2 TRAF3 TRAF3IP2 TRANK1 TRDMT1 TREM2 TRHDE TRIB1 TRIL TRIM25 TRIM35 TRPM6 TRPS1 TSC22D3 TSPAN18 TSPAN19 TSPAN32 TSPAN7 TSPO2 TTLL2 TTLL7 TTR TUBB1 TUBD1 TXNRD1 UACA UCHL1 ULK2 UNC13D UNC5C UQCC5 USP18 USP44 USP53 UTRN VASH1 VCAM1 VGLL1 VGLL3 VIM VIPR1 VIPR2 VLDLR VPS13B VPS37B VSIG4 VSTM4 VWF WBP4 WDHD1 WFDC1 WIF1 WNT16 WNT2B WNT3A WNT7A WSCD2 WTIP WWC2 XG YPEL1 ZBTB16 ZBTB18 ZBTB47 ZC3HAV1 ZCCHC2 ZDHHC2 ZFP36L1 ZNF366 ZRANB2

Column: 12915_2020_743_MOESM12_ESM.xlsx-Duck_Lung_3_ConvHP-quail_ortholog
Caption: in quail, we examined pathway and GO term enrichment of DEGs (see Additional file **12**)  List of differentially expressed genes, FDR < 0.05 and fold change > 1.6 in infection study
Genes (989): ABAT ABCA1 ABCA3 ABCB6 ABHD2 ABI3 ABI3BP ABL2 ACER2 ACKR4 ACP1 ACSL4 ACSL6 ACTA1 ACTA2 ACTC1 ACTN2 ACTR3B ACVR2A ADAM19 ADAM28 ADAM8 ADAMTS1 ADAMTS12 ADAMTS17 ADAMTS6 ADAMTSL1 ADAP2 ADAR ADCY2 ADCY7 ADCY8 ADCYAP1R1 ADD2 ADGRA1 ADIPOQ ADK ADM AFF2 AFG2A AGBL3 AGRN AHSG AK2 AKT3 ALAS1 ALDH1A2 ALDH1L2 ALDH2 ALDOB AMD1 ANGPT1 ANK1 ANKRD22 ANKS4B ANLN ANO3 ANO8 ANTXR1 ANTXRL AOAH AOX1 APBB1IP APCDD1L APELA APOA1 APOLD1 AR ARG2 ARHGAP11A ARHGAP18 ARHGAP25 ARHGAP32 ARHGEF4 ARIH1 ARNT2 ARSJ ART4 ASNS ASPG ASPM ASS1 ASXL3 ATF3 ATOH8 ATP11A ATP12A ATP2B1 ATP5F1E AXDND1 B3GNT2 B3GNT7 B3GNT9 B4GALNT3 BACH2 BAG3 BAG5 BARD1 BATF3 BCAT1 BCL2L15 BDKRB1 BGLAP BHLHE40 BIRC2 BLVRA BMP3 BMP5 BMX BNIP3L BOC BRPF3 BUB1 BUB1B C1QA C1QB C1QC C1QTNF12 C1QTNF6 C1R C1S CA4 CACNB4 CACNG4 CADM3 CAMK4 CAP2 CARD9 CARS1 CASQ2 CAT CBLB CCDC125 CCDC3 CCDC80 CCL19 CCN1 CCN2 CCND1 CCNE2 CCNL1 CD164 CD2 CD34 CD36 CD44 CDH11 CDH13 CDH2 CDHR3 CDK1 CDK6 CDKL1 CDKN1A CELSR3 CEMIP2 CENPC CENPF CEP57L1 CERS6 CFAP119 CFH CHAC1 CHORDC1 CIAO3 CIP2A CISH CKAP2 CKB CKMT2 CLEC3B CLIC3 CLIP1 CLMP CLTCL1 CMIP CMPK2 CMTM7 CMTM8 CMTR1 CMTR2 CNDP2 CNKSR3 CNP CNTNAP5 COL12A1 COL1A2 COL3A1 COL5A1 COL5A2 COL6A6 COLEC10 COLEC12 COMP COXFA4 CPAMD8 CPE CPEB2 CPT1A CPZ CREM CRISPLD2 CRYZ CSF3R CSRNP1 CTDSPL CTPS1 CTSB CTSC CTSS CUEDC1 CX3CL1 CXCR4 CYGB CYSLTR2 CYTIP CYTL1 DACH1 DCHS1 DCLK3 DCN DCXR DDB1 DDHD1 DDX60 DENND11 DENND2D DGKD DGKQ DHX58 DIRAS2 DKK2 DLGAP5 DLL4 DMD DNAH9 DNAJA1 DNAJA4 DNASE2B DNER DNM1 DNMT3B DOCK11 DPT DPYSL2 DPYSL3 DRAM1 DSCAM DSP DUSP1 DUSP10 DUSP22 DUSP6 DYNLT2B ECE1 ECM2 ECT2 EDN1 EDN2 EEF1A2 EEF1D EEF2K EFEMP1 EGR1 EHHADH EIF2AK2 EIF3H EIF3L ELAPOR2 ELAVL4 ELFN1 ELN ELOVL7 EMP2 ENDOD1 ENPP1 ENTPD2 ENTREP1 EOMES EPB41 EPB41L3 EPB41L4A EPHB2 EPS8 EPS8L2 ESCO2 ETS2 EXT1 EYA2 F10 F13A1 F2R F5 FABP7 FAM110B FAM13A FAM171A1 FBH1 FBLIM1 FBLN1 FBLN2 FBLN5 FBN1 FBXO3 FBXW4 FECH FGFR2 FGL1 FHIP1B FHL1 FKBP10 FKBP1A FKBP5 FMN1 FMN2 FMNL2 FMOD FN1 FNBP1L FNDC1 FNDC5 FNIP1 FOS FOSL2 FRAS1 FRRS1 FSCN1 FSTL1 FUT7 FYB1 FZD10 FZD8 G0S2 GALNT15 GALNT17 GALNT7 GBE1 GBGT1 GCH1 GCNT4 GEM GFI1B GFRA3 GGT1 GIMD1 GINM1 GJA1 GMIP GP1BA GP1BB GPCPD1 GPM6B GRB10 GREB1L GREM2 GRK5 GSDMA GTF2H5 GXYLT2 GYPC H3-3A HACD4 HAS2 HCK HEATR3 HELZ2 HEY1 HHEX HHIP HIF1A HIPK3 HLF HMCN1 HMOX1 HOPX HP1BP3 HPGDS HPX HRH3 HSD11B2 HSP90AA1 HSPA2 HSPB9 HSPH1 HTATSF1 HTR1B HTR1D HTRA3 ICA1 IFIH1 IFNGR1 IGDCC4 IGF1 IGF1R IGF2BP2 IGF2BP3 IGFBP1 IGFBP2 IGFBP3 IGFBP4 IGSF3 IL13RA1 IL13RA2 IL18R1 IL18RAP IL2RB IL2RG IL4I1 INCENP IRF7 IRS2 ITGA2 ITGA4 ITGA8 ITGB2 ITM2C ITPK1 JAK2 JAKMIP1 JARID2 JCHAIN JMJD6 JPH1 JUN KBTBD11 KCNJ15 KCNJ2 KCNJ8 KCNK17 KCNQ1 KCNS1 KEL KIAA1549 KIF15 KIF20B KIF23 KIT KITLG KLF15 KLF6 KLHL8 KPNA2 KREMEN1 KRT23 LAMA4 LAMA5 LAMB1 LAMC1 LAMP3 LAT2 LATS2 LCA5L LCP1 LCP2 LDAF1 LDB3 LDHB LDLRAD4 LGI1 LHFPL3 LHFPL6 LIMK2 LIMS1 LITAF LMCD1 LMNB1 LMOD2 LNPEP LONRF3 LPAR1 LPCAT2 LPCAT3 LPGAT1 LPIN1 LRATD1 LRATD2 LRP4 LRRC1 LRRC32 LRRC3B LRRC8A LRRC8C LRRFIP1 LSAMP LTA4H LTBP1 LUM LY96 LYVE1 MAFB MAGI1 MAL MAMDC2 MAN1A2 MANBA MANSC1 MAOB MAP3K1 MAP3K8 MAPK11 MAPK14 MARCKSL1 MARCO MARVELD3 MASP1 MCAM MCF2L MDFIC MDM2 MECR MED13L MEGF6 MERTK MET MFAP2 MFAP5 MGAT4A MGP MIPOL1 MIS18BP1 MISP MITD1 MME MMP11 MMP15 MMP2 MMP9 MN1 MOCOS MOV10 MRC2 MRTFB MSL2 MTHFD1L MTMR10 MXRA5 MXRA8 MYC MYD88 MYH10 MYL10 MYL3 MYLIP MYO10 MYO1F MYO7A MYOM2 MYOZ1 NAAA NABP1 NAMPT NARF NCAPH NCF1 NCF4 NCOA4 NDC80 NDNF NDRG1 NDRG4 NDUFA12 NEFL NEO1 NFAM1 NFATC1 NFE2L2 NFIL3 NFKBIA NFKBIZ NFS1 NIBAN1 NID2 NLRC5 NMRK2 NOTUM NOX4 NPAS2 NPNT NPR3 NPTX2 NR1H3 NRBP2 NRGN NRIP1 NRP2 NRSN1 NT5C2 NT5C3A NT5DC2 NT5E NTN4 NTNG1 NUAK1 NUDT5 NUP160 NUP210 NUP210L NXN NYX OAF OGFR OLFML1 ORC3 ORM2 OSTN OTUD1 OTUD4 OXTR P2RX7 P3H2 P3H4 PAPLN PAQR7 PARP14 PCBD1 PCDH7 PCGF5 PCSK2 PCTP PDE10A PDE4B PDGFRA PDIA5 PDK3 PDK4 PDLIM5 PDZRN4 PERP PGAP2 PGF PHACTR2 PHF12 PHF19 PHTF2 PI16 PID1 PIM3 PITPNM3 PLAC9 PLAGL1 PLAU PLEKHG1 PLEKHO1 PLIN2 PLK1 PLN PLPP7 PLTP PLXNC1 PM20D2 PMP22 POLE3 PPARG PPM1K PPP1CB PPP1R3C PRCP PRDM1 PRELP PRKAR1B PRKCB PROM1 PROSER2 PROZ PRSS35 PSD PSMD10 PSMD9 PSTPIP1 PTCH2 PTCHD1 PTGR2 PTPN14 PTPN6 PTPRF PTPRU PTX3 PXDN RAB11FIP5 RAB20 RAB44 RAB9A RAC2 RAC3 RACGAP1 RAI14 RALY RAPGEF5 RASGEF1A RASSF5 RASSF9 RBM24 RDH10 RECK REEP1 RELN RGS1 RGS10 RGS2 RHAG RHBDF1 RHCE RHOB RHOBTB3 RHPN2 RLF RNASET2 RND2 RNF130 RNF144A RNF152 RNF19A RNF213 RNF223 ROBO1 RP2 RPA1 RPL10A RPL19 RPL21 RPL32 RPL35 RPL37A RPL39 RPL7 RPL8 RPS12 RPS14 RPS21 RPS24 RPS27A RPS28 RPS4X RPS6KL1 RPS8 RRM2 RSAD2 RSPO1 RSPO3 RTN4RL1 S1PR1 S1PR3 S1PR4 SAMD12 SAMHD1 SAT1 SBNO2 SCARA5 SCARB2 SCEL SCIN SCNN1A SCPEP1 SCUBE2 SDC4 SELE SEMA3A SEMA3C SEMA3D SEMA5A SEMA6A SERPINF1 SERPINI1 SETBP1 SGCG SGK1 SGSM3 SH3BP5 SH3PXD2A SH3TC2 SHB SHCBP1 SHISA2 SHTN1 SIK1 SIPA1L2 SKP1 SLA SLBP SLC16A6 SLC16A7 SLC1A2 SLC1A6 SLC25A22 SLC25A29 SLC25A4 SLC26A9 SLC27A1 SLC29A1 SLC2A3 SLC2A5 SLC30A10 SLC35D1 SLC35F3 SLC37A2 SLC38A2 SLC39A8 SLC3A1 SLC40A1 SLC41A3 SLC43A2 SLC43A3 SLC46A2 SLC4A11 SLC4A4 SLC5A8 SLC6A2 SLC7A2 SLC7A3 SLC9D1 SLCO2B1 SLF2 SLIT3 SLITRK6 SMC2 SMC4 SMIM14 SMOC1 SMTNL2 SNAI2 SNX25 SNX30 SOAT1 SOCS3 SOD3 SOX18 SOX4 SOX6 SPAM1 SPARC SPART SPATS2 SPI1 SPIDR SPOCK3 SPON1 SPON2 SPRY1 SPSB1 SQSTM1 SRP14 SRPK1 SRSF5 SSTR1 ST6GALNAC2 STAB1 STAB2 STAT1 STAT4 STC1 STK17A STK17B STMN2 STOM STOML1 STOX2 SULF2 SUSD3 SUSD4 SUSD6 SYBU SYK SYNM SYNPO2 SYT1 SYTL5 TACC2 TBC1D9 TBX4 TC2N TDRP TENM2 TENM3 TENM4 TES TESC TFEC TFRC TGFB2 TGFB3 TGM4 THBS1 THEMIS2 THNSL1 THSD4 THY1 TIMM21 TIMP4 TLDC2 TLL1 TLN2 TLR4 TLR5 TLR7 TMCC3 TMEM117 TMEM154 TMEM156 TMEM26 TMEM45A TMEM64 TMEM71 TMEM86A TMPRSS7 TMSB15B TNC TNFAIP3 TNFRSF11B TNFRSF19 TNFRSF6B TNFSF15 TNFSF4 TNIK TNIP2 TNIP3 TNNC1 TNRC6B TOP2A TOX3 TP53I11 TPH1 TPRA1 TPRN TPX2 TRAF3 TRAF3IP2 TRANK1 TRDMT1 TRHDE TRIB1 TRIL TRIM25 TRIM35 TRPM6 TRPS1 TSC22D3 TSPAN18 TSPAN19 TSPAN7 TSPO2 TTLL7 TUBB1 TUBD1 TXNRD1 UACA UCHL1 ULK2 UNC13D UNC5C UNC93A UQCC5 USP18 USP44 USP53 UTRN VASH1 VCAM1 VGLL1 VGLL3 VIM VIPR1 VIPR2 VLDLR VPS13B VPS37B VSIG4 VSTM4 VWF WBP4 WDHD1 WFDC1 WIF1 WNT16 WNT2B WNT3A WNT7A WSCD2 WTIP WWC2 XG YPEL1 ZBTB16 ZBTB18 ZBTB47 ZCCHC2 ZDHHC2 ZFP36L1 ZNF366 ZRANB2

Column: 12915_2020_743_MOESM12_ESM.xlsx-Duck_Lung__3_LPvHP-gene
Caption: in quail, we examined pathway and GO term enrichment of DEGs (see Additional file **12**)  List of differentially expressed genes, FDR < 0.05 and fold change > 1.6 in infection study
Genes (772): ABCA1 ABCA3 ABCB6 ACCS ACER2 ACSL6 ACTA1 ACTC1 ACVR2A ADAM10 ADAM19 ADAM8 ADAMTS1 ADAMTS10 ADAMTS12 ADAMTS14 ADAMTS17 ADAMTSL1 ADAP2 ADCY2 ADCY8 ADCYAP1R1 ADD2 ADIPOQ ADK AFF2 AFG2A AGBL3 AGO2 AGRN AHSG AK2 AKT3 ALAS1 ALDH1A2 ALDH1L2 ALDH2 ALDOB ANK1 ANKS4B ANLN ANO8 ANTXR1 ANXA1 ANXA8L1 AOAH AOX1 APCDD1L APIP APOD APOLD1 AQP3 AR ARG2 ARHGAP11A ARHGAP18 ARHGAP25 ARHGAP32 ARHGAP35 ARHGEF4 ARID5B ARRB1 ART4 ASPG ASPSCR1 ASS1 ASXL3 ATF3 ATP11A ATP12A ATP1A1 ATP5F1E ATP8A2 ATP8B1 ATRX AXDND1 AXIN2 B3GNT2 B3GNT7 B4GALNT3 BACH2 BAG3 BAG5 BATF3 BCL2L15 BGLAP BLVRA BMP3 BNIP3L BRPF3 BUB1 C1QA C1QB C1QC C1QTNF12 C1QTNF6 C1R C1S C9 CA2 CA4 CACHD1 CACNB4 CADM3 CARD9 CARS1 CCDC80 CCN1 CCN2 CCND1 CCNE2 CCNL1 CCR4 CCR7 CD164 CD274 CD34 CD44 CDC25A CDH11 CDH13 CDKN1A CDO1 CENPF CEP250 CETN3 CHD7 CHORDC1 CISH CKAP2 CLEC3B CLIC3 CLIP1 CLIP2 CLTCL1 CMIP CMPK2 CMTM7 CNDP2 CNKSR3 COL12A1 COL21A1 COL3A1 COL6A6 COLEC10 COLEC12 CPAMD8 CPE CPQ CPT1A CPZ CREM CRISPLD2 CRYM CSF3R CSRNP1 CTPS1 CTSB CTSK CTSS CUEDC1 CYGB CYTL1 DACH1 DCHS1 DCN DDB1 DDHD1 DDX60 DENND11 DENND2D DGKD DGKQ DHX58 DLGAP5 DLL4 DMD DNAJA1 DNAJA4 DNASE2B DNM1 DPP10 DPT DPYD DRAM1 DRC9 DSCAM DSP DUSP1 DUSP10 DUSP22 DUSP6 DYSF ECE1 ECM2 EDAR EDIL3 EDN1 EDN2 EEF2K EFEMP1 EGR1 EIF2AK2 EIF2B2 ELAPOR2 ELAVL4 ELFN1 ELL ELN ELOVL7 EMP2 ENDOD1 ENDOV ENPP1 ENPP4 ENPP6 ENTREP1 EPB41 EPB41L4A EPS8 EPS8L2 ETV7 EVPL EXT1 F10 F13A1 F2R F5 FAM13A FAM3D FAT2 FBH1 FBLIM1 FBLN1 FBLN2 FBN2 FBXO3 FBXW4 FECH FGA FGFBP1 FGFR2 FGG FGL1 FHIP1A FHL1 FIBIN FKBP10 FKBP1A FKBP4 FKBP5 FLT4 FMN2 FMNL1 FMNL2 FN1 FNDC1 FNDC5 FNIP1 FOS FOSL2 FRAS1 FRMD1 FSCN1 FSTL1 FUT7 FZD10 FZD8 GABRR1 GALNT15 GBE1 GC GCH1 GCNT4 GEM GFI1B GLIS1 GMIP GNG11 GP1BA GPCPD1 GPM6B GPR27 GPR63 GPRIN3 GRB10 GREB1L GREM2 GRK5 GSDMA GSTT2B GYPC HACD4 HAGHL HAS2 HBEGF HCK HELZ2 HERC2 HEY1 HFM1 HHEX HIF1A HK2 HMOX1 HOMER3 HOPX HORMAD1 HP1BP3 HPX HRH3 HSD11B2 HSP90AA1 HSPA2 HSPA5 HSPA8 HSPH1 HTATSF1 HTR1B HTR1D IFI35 IFNGR1 IGF1R IGF2BP2 IGF2BP3 IGFBP1 IGFBP2 IGFBP3 IL13RA1 IL13RA2 IL17RA IL18R1 IL18RAP IL1R2 IL7R INPP4A IP6K3 IRF7 IRS2 ITGA2 ITGA8 ITGB2 ITPK1 JAK2 JAKMIP1 JAKMIP2 JAM2 JCHAIN KBTBD11 KCNJ8 KCNK17 KCNQ1 KCNQ3 KCNS1 KDM7A KEL KIAA1549 KIT KLF15 KLF6 KLHL8 KREMEN1 LAMA4 LAMB1 LAMC1 LAMC2 LAMP3 LATS2 LCP1 LDAF1 LGALS1 LGALS8 LIMK2 LIPG LMOD1 LPAR1 LPCAT2 LPCAT3 LPGAT1 LRATD1 LRATD2 LRP4 LRRC1 LRRC32 LRRC3B LRRC8A LRRN1 LUM LY6D LY96 MAFB MAGI1 MAMDC2 MAN1A2 MANBA MANSC1 MAP3K5 MAP3K8 MAPK11 MAPK14 MARCO MAST2 MAT1A MCAM MCF2L MDFIC MECR MERTK MGP MGST1 MICAL1 MISP MITD1 MLKL MME MMEL1 MMP11 MMP15 MMP9 MN1 MOCOS MOV10 MPPED1 MRC2 MSH4 MST1R MTMR10 MXRA5 MXRA8 MYD88 MYH10 MYLIP MYO10 MYO1F MYORG NAAA NABP1 NAMPT NARF NCF1 NCF4 NCOA4 NDNF NDRG1 NEFL NEO1 NET1 NFAM1 NFE2L2 NFIL3 NFKBIA NFKBIZ NIBAN1 NID2 NIPAL4 NMI NMRK2 NOTUM NPAS2 NPC1 NPTX2 NR4A3 NRBP2 NRGN NRP2 NSD2 NT5C2 NT5C3A NT5DC2 NT5E NTN4 NTNG1 NUAK1 NUDT5 NUGGC NXN NXPH2 NYX OAF OGFR OTUD1 P2RX7 PALM2AKAP2 PAQR7 PARM1 PARP9 PCBD1 PCDH7 PCSK2 PDE10A PDE4B PDGFD PDIA5 PDK1 PDK4 PDZRN4 PERP PGAP2 PHACTR2 PHF19 PHTF2 PID1 PIK3AP1 PIM3 PITPNM3 PKD1 PLAC8 PLAGL1 PLAU PLCL1 PLEKHG1 PLEKHO1 PLIN2 PLK1 PLPP7 PLS3 PLTP PLXNC1 PM20D2 PMAIP1 PML POLR3G PPARG PPARGC1A PPM1K PRCP PRDM1 PRELID2 PRELP PRKAR1B PROM1 PROSER2 PROZ PRSS35 PSD PSMD9 PSPH PSTPIP1 PTCHD1 PTGR2 PTK2B PTPN6 PTPRJ PTPRU PTS RAB11FIP5 RAB20 RAB26 RAB32 RAB44 RAB9A RAC2 RAC3 RAMP3 RAPGEF5 RASGEF1A RBM24 RBM38 RDH10 RECK REEP1 RELN REPS2 RGS10 RGS2 RGS3 RHAG RHOB RHOBTB3 RHPN2 RIGI RIMKLB RNASET2 RND2 RNF130 RNF213 RNF223 ROBO1 RSAD2 S1PR1 S1PR3 SAA2 SAMD12 SAMHD1 SAT1 SBNO2 SCARA5 SCARB2 SCNN1A SCPEP1 SDC4 SELP SEMA5A SEMA5B SERPINB10 SERPINF1 SERPINI1 SGCG SGSM3 SH3BP4 SH3BP5 SHCBP1 SHISA2 SHROOM1 SHTN1 SIPA1L2 SIRPA SKP1 SLA SLC18A2 SLC1A2 SLC25A22 SLC25A24 SLC25A29 SLC25A37 SLC25A4 SLC26A9 SLC29A1 SLC2A3 SLC30A1 SLC30A10 SLC35F3 SLC38A2 SLC3A1 SLC41A3 SLC43A3 SLC46A3 SLC4A11 SLC4A4 SLC5A8 SLC7A2 SLIT3 SLITRK6 SMOC1 SMTNL2 SNX8 SOAT1 SOCS3 SOD3 SORBS3 SOX6 SPAM1 SPART SPATS2 SPHK1 SPI1 SPIC SPIDR SPON1 SPRY1 SPSB1 SQSTM1 SRPK1 SSTR1 SSTR4 ST6GALNAC2 STAB2 STAT1 STC1 STEAP3 STK17A STOM STOML1 STOX2 SUCNR1 SULF2 SUSD6 SYK SYNE1 SYNM SYNPO2 SYT8 SYTL5 TACC2 TAOK3 TC2N TCIRG1 TDRP TEN1 TENM3 TES TESC TF TFEC TFRC TGFBI TGM4 THBS1 THEMIS THEMIS2 TIMP4 TLDC2 TLN2 TLR4 TMCC3 TMEFF2 TMEM117 TMEM14C TMEM154 TMEM26 TMEM45A TMEM86A TNC TNFRSF10B TNFRSF11B TNFRSF19 TNFRSF21 TNFRSF6B TNFSF15 TNFSF4 TNIP2 TNRC6B TOP2A TOX3 TP53I11 TPH1 TPRN TRAF3 TRANK1 TRDMT1 TREM2 TRIM25 TRIM35 TRIM46 TRPC4 TRPM6 TRPS1 TSC22D3 TSPAN32 TTLL7 TUBB1 TUBD1 UACA UBR2 UCHL1 UGT8 UNC13C UNC13D USP18 USP53 UTRN VASH1 VCAM1 VEGFD VGLL1 VGLL3 VIPR1 VIPR2 VPS13B VPS13C VPS37B VSNL1 VTN VWF WBP4 WDHD1 WFDC1 WIF1 WNT16 WNT2B WNT3A WNT7A WSCD2 WTIP WWC2 YPEL1 ZBTB16 ZBTB18 ZDHHC2 ZNF366 ZRANB2 ZYX
